Paper: PMC13580799
Gene lists read by software from the paper's tables and supplementary files (Rummagene). Names were converted to human gene symbols, whatever the organism studied; row order is not kept.

Column: ANCP-2026-6120748-s001.docx-1-Unnamed_0
Genes (9): G6PD, GPX4, HMOX1, NQO1, PRDX5, SLC3A2, SLC7A11, SLC7A5, TXN
